Source: Rummagene, which extracts columns of genes from supplementary tables. Genes are given as human symbols even where the study used another organism, and not in the table's order.

Genes (73): LTB4R, ALPI, ABCB1, ALOX12, CPB2, ENPP2, CA2, SELL, CYP2C19, TRPV1, GLS, MMP9, AKR1B1, FURIN, GSTP1, FAAH, LPAR3, PTGER3, CNR2, FGF2, CA1, CYP1A2, LGALS9, LARS1, CDC25B, PTPRS, CMA1, NOX4, ADAMTS5, OXER1, PPARG, XDH, PLA2G10, TLR2, PPARD, RPS6KA3, SLC6A11, IL2, P2RY10, TOP1, GPR174, ELAVL1, PRKCA, ABCC1, ABCG2, SLC1A1, CA4, HDAC6, SELP, IL6, CBS, LPAR1, PTGER2, CACNA1I, CNR1, HMGCR, ANPEP, KDM6B, IARS1, PTGER4, PPARA, HDAC2, MPO, PLA2G2A, MAOA, SPHK1, LTA4H, POLH, MPG, MAPK8, ALDH2, PTGFR, GSTM1
Column: 41598_2025_13412_MOESM1_ESM.docx-1-Short_name_of_protein

Paper: PMC12402230
